Paper: PMC12616247
Source: Rummagene, which extracts columns of genes from supplementary tables. Genes are given as human symbols even where the study used another organism, and not in the table's order.

Column: can-24-2355_supplementary_tables_1-7_suppst1-7.xlsx-S3_ChIP-qPCR_PrimersPrimer-ChIP_target
Genes (6): IL17C, GDF15, MMP7, CCL2, MMP19, CXCL11

Column: can-24-2355_supplementary_tables_1-7_suppst1-7.xlsx-S4_TCA_cycle_SMRT-seq-gene_id
Genes (28): SUCLA2, IDH3G, SDHB, ACO2, MDH2, IDH3B, SDHA, OGDHL, DLD, PDHB, IDH1, PCK1, FH, CS, SDHC, IDH2, PCK2, SDHD, ACO1, PDHA1, DLST, MDH1, DLAT, OGDH, PC, SUCLG2, ACLY, SUCLG1
